Paper: PMC10278555
Gene lists read by software from the paper's tables and supplementary files (Rummagene). Names were converted to human gene symbols, whatever the organism studied; row order is not kept.

Column: nihms-1905227.pdf-1-Unnamed_0
Genes (8): CALCA CCL2 CCL5 IL13 IL18 IL4 IL6 KITLG
